Paper: PMC11836325 (part 2 of 2)
Source: Rummagene, which extracts columns of genes from supplementary tables. Genes are given as human symbols even where the study used another organism, and not in the table's order.

Column: 41467_2025_56634_MOESM6_ESM.xlsx-epiregulon-Unnamed_4
Genes (1151): A1BG AAK1 AASS ABCB9 ABCC1 ABCC2 ABHD12 ABHD17C ABHD6 ABL2 ABTB3 ACAP3 ACER3 ACTN1 ACVR1 ADAMTS12 ADAMTS14 ADAMTS2 ADAMTSL5 ADARB1 ADCY6 ADGRF4 AGGF1 AGK AGRN AHDC1 AKAP12 AKAP13 AKR7A3 ALKBH1 AMPH ANGPTL3 ANKAR ANKHD1 ANKLE2 ANKRD1 ANKRD12 ANKRD13A ANKRD26 ANKRD28 ANKRD29 ANKRD37 ANO10 ANTXR1 ANTXR2 AP1S3 AP3D1 ARAP3 AREL1 ARHGAP21 ARHGAP29 ARHGAP35 ARHGEF2 ARHGEF26 ARHGEF28 ARID1B ARID3B ARL10 ARL4C ARL8B ARMC10 ARMC9 ARMH3 ARNT ARRDC1 ARRDC2 ASAP2 ASCC2 ATAD2B ATAD3B ATE1 ATG16L2 ATG7 ATL1 ATP6V1D ATP7B ATP8B1 ATXN1 ATXN2 ATXN7 ATXN7L2 AXDND1 AXL B3GALT9 B3GAT3 B4GALNT3 B4GALT5 BAG6 BAIAP2L2 BBOF1 BBS9 BCAM BCAR3 BCL2L13 BCL2L2 BCL6 BEND7 BEST1 BLTP3B BMP4 BMP6 BMPER BNC1 BRAT1 BRF2 BRK1 BSDC1 BTBD10 BTBD19 BTBD7 BTN2A1 BUB1B BUD13 C19orf44 C19orf85 C1GALT1 C1RL C1S C1orf159 C20orf203 C2CD3 C5orf34 C6orf132 C8orf58 CAMK2A CAMK2B CAMSAP1 CAMSAP2 CAP2 CARMIL1 CASKIN2 CASS4 CASTOR1 CAV1 CAVIN1 CBL CBLIF CBX6 CCDC14 CCDC148 CCDC154 CCDC163 CCDC180 CCDC3 CCDC71L CCDC97 CCL2 CCNL1 CCNL2 CCR5 CD200 CD244 CD34 CD37 CD40 CD44 CD47 CDC14A CDC26 CDC45 CDH3 CDK13 CDK17 CDK18 CDKN2B CDYL CELA2A CENPB CEP170B CEPT1 CERS5 CFAP157 CFAP299 CFAP43 CGN CHADL CHAF1A CHD2 CHD4 CHD5 CHMP4A CHRM1 CHRNE CHST11 CHST4 CHTF18 CLASP2 CLDN20 CLDN4 CLIC6 CLIP1 CLIP2 CLNS1A CLSTN3 CLU CLYBL CMIP CMPK2 CMTM4 CMTM7 CNTD1 COA1 COA8 COBL COL17A1 COL4A2 COL4A6 COL5A1 CORO1C COX11 CPEB3 CPTP CRACDL CRAMP1 CREG1 CRY2 CSF2RA CSNK1G1 CTIF CTNNAL1 CTNS CTPS1 CTRB1 CTSL CUEDC1 CUL3 CYB561A3 CYBRD1 CYP1B1 CYP24A1 DAAM1 DAB2IP DAG1 DAPK1 DAPK3 DAXX DCBLD2 DCTN2 DDAH1 DDI2 DDX28 DDX60L DENND2A DENND4A DERA DESI1 DGKH DGLUCY DHRS3 DHX34 DIRAS3 DISP1 DMPK DNA2 DNAJC11 DNAJC16 DNAJC22 DNAJC4 DNASE1 DNM3 DNMBP DOCK10 DOCK11 DPEP2NB DPH1 DPP8 DTD1 DTWD1 DYNC1H1 DYNC2I2 E2F6 E2F7 EARS2 EDA EDC4 EDEM3 EDN2 EDRF1 EEF1AKMT4 EEF1E1 EEF2K EEPD1 EFCAB6 EFHD2 EFNA1 EFR3B EGFR EGLN3 EHBP1 EHBP1L1 EHMT2 EIF2S1 EIF3L ELF1 ELK3 ELMO3 EMC1 EML2 ENGASE ENSA ENTPD4 ENTPD5 EP300 EPG5 EPGN EPHA6 EPHB2 EPPK1 EPS15 EPS15L1 ERBB2 ERBB3 ERCC3 ERCC5 ERG28 ERV3-1 ESYT2 ETV6 EVC EVPL EXOC3 EXTL2 EZH2 F2RL2 F3 F8 FAAP20 FAM107B FAM111A FAM167A FAM227A FANCE FANCI FARS2 FBLIM1 FBXL4 FBXL8 FBXO3 FBXO32 FBXO33 FBXO42 FBXO7 FCHSD1 FGF2 FKBP15 FMC1 FNDC10 FNTB FOCAD FOSL1 FOXK1 FOXK2 FOXO6 FRAS1 FRMD5 FRS2 FUBP1 FUT8 FXYD7 FYN FZD3 GAB2 GADD45A GAL3ST1 GALE GALNT3 GALNT6 GALNT7 GAPVD1 GARIN5A GAS1 GAS6 GATAD1 GBF1 GCNT4 GDI1 GHR GHRL GJB2 GK5 GLDC GLI2 GLIPR1 GLS2 GLTP GLUD1 GMPR GMPR2 GNA12 GNAQ GNB1 GNG12 GNPTAB GOLM2 GOT1 GP6 GPR135 GPR153 GPR157 GPR162 GPR39 GPR78 GRAMD1C GRAMD2A GREB1L GRIN2D GSTM4 GTF2IRD2 GULP1 GXYLT2 H2BC5 HACD2 HAPLN3 HARBI1 HDAC10 HDAC2 HECW1 HEG1 HELQ HES4 HEXA HGSNAT HIC1 HID1 HIRA HLA-G HMGA2 HMOX2 HP1BP3 HS3ST5 HSD3B1 HSPG2 HYCC1 IFI16 IFNGR1 IGF2BP3 IGFN1 IGSF3 IKBKB IKZF2 IL11RA IL17C IL18 IL18BP IL1B ILKAP INO80B INO80E INPP5B INSYN2A INTS10 INVS IPO9 IRAK1BP1 IRAK2 IREB2 ISG15 ISG20 ITGA5 ITGB3 ITGBL1 ITLN1 ITM2B ITPKA ITPR3 JADE2 JADE3 JAKMIP3 JKAMP JPH1 KAT6B KBTBD11 KCMF1 KCNAB2 KCNH3 KCNH4 KCNJ14 KCNK5 KCNK6 KCNK7 KCNMA1 KCNMB4 KCNS2 KCNV2 KCTD16 KDM4C KDM6B KHDC1 KHDC4 KIAA1586 KIAA1671 KIF13A KIF18B KIF1B KIF24 KIF3C KIFC1 KIFC2 KIRREL1 KLHDC10 KLHL22 KLHL5 KMT2A KMT5C KNTC1 KRTAP2-3 KSR1 L3HYPDH LAMA3 LAMA5 LAMB2 LAMB3 LAMC1 LANCL2 LCN2 LDHAL6B LEAP2 LEKR1 LEPROT LFNG LGI4 LHFPL6 LHPP LIF LIFR LIMA1 LIMK2 LIMS1 LIN52 LIPA LLGL2 LMTK3 LNPEP LOXL1 LPAR6 LPIN1 LRATD2 LRCH1 LRIG2 LRP1 LRRC1 LRRC37A LRRC49 LRRFIP2 LTBP1 LTF LUZP1 LYPLA1 LYPLA2 LZIC MAB21L3 MACO1 MACROH2A2 MADD MAFK MAMDC2 MAN1A1 MAOA MAP2K5 MAP3K13 MAP3K7CL MAP3K8 MAP3K9 MAP4K2 MAPK14 MARK3 MAST2 MATN2 MBP MBTPS1 MCC MCTP2 MDM2 ME3 MED15 MED27 MEF2B MEGF6 MEGF8 MERTK METTL8 MFAP5 MFHAS1 MFSD2A MFSD6L MGLL MIB1 MICAL2 MID1 MIDEAS MIMS1 MKNK1 MLPH MLXIP MMP2 MMP24OS MMS19 MN1 MNAT1 MNMIP1 MOV10 MPHOSPH8 MPHOSPH9 MPP3 MPZL3 MR1 MRC2 MRPL2 MRPS31 MSH6 MTG1 MTM1 MTOR MTSS2 MXRA7 MYBL2 MYCN MYO1E MYO5A MYOZ1 MYSM1 MYZAP MZF1 NAA16 NAT10 NAT14 NAV1 NAV2 NBAS NCOR2 NDRG1 NDST1 NDUFAF6 NEDD4 NEK4 NEK6 NEURL4 NFATC2IP NFRKB NFX1 NHLRC3 NHS NHSL1 NIPAL3 NMT2 NOC2L NOL9 NOS1AP NOTCH3 NPAS2 NPC1 NPDC1 NPLOC4 NPTXR NRF1 NSD1 NSMCE2 NT5C3A NT5DC1 NT5E NT5M NTF4 NTM NTNG1 NUCB1 NUDCD3 NUMB NUP188 NUP93 NUP98 NYAP1 OLFML1 OLR1 OPHN1 OR10V1 OR5P2 ORC6 OSBP2 OSBPL3 OSER1 OXSR1 OXTR P3H2 PACS1 PACSIN2 PALM2AKAP2 PAM PAMR1 PAPPA PARVA PATL1 PBX3 PCBP4 PCDHGC3 PCGF6 PCNX1 PCNX4 PCSK5 PDE1C PDE5A PDE6D PDE8A PDS5B PDZK1 PEAK1 PES1 PEX1 PEX14 PEX6 PHACTR4 PHC2 PHF1 PHLDA2 PHLDB2 PHTF1 PHTF2 PIK3C2A PIK3C3 PIM1 PITHD1 PITPNM2 PITX1 PKDCC PKIB PKN2 PKP4 PLA2G12A PLA2G5 PLAT PLCXD2 PLD1 PLD3 PLEC PLEKHA7 PLEKHN1 PLK3 PLOD1 PLXNC1 PMM1 PMS2 PNRC2 POGZ POLR2B POLR2J3 POM121 POU2F2 POU2F3 PPARD PPARGC1B PPCDC PPIF PPIL1 PPIP5K1 PPM1D PPM1J PPP1R10 PPP1R11 PPP1R12C PPP1R15B PPP1R3B PPP1R3C PPP4R2 PPP6R1 PPP6R2 PRAF2 PRAG1 PRC1 PRDM2 PRELID1 PRIM2 PRKAG2 PRKCA PRKG1 PROSER2 PROSER3 PRP4K PRR14L PRR22 PSEN1 PSKH2 PSMD1 PSPN PTCD1 PTPN3 PTPRE PTPRN PTPRQ PTX3 PWWP3A PYGO1 PYROXD2 R3HCC1L R3HDM1 RAB17 RAB1A RAB22A RAB24 RAB26 RAB7B RABGEF1 RAD18 RAD51B RAD51C RAI1 RAP1GAP2 RARRES1 RASA1 RASSF5 RB1 RBBP5 RBBP8 RBFOX1 RBM15 RBM48 RBM6 RBMS2 RC3H2 RCC2 RCN3 RCOR1 RDH11 REC114 RERE RFX2 RGS22 RHOF RHOJ RHOQ RIMKLB RIN2 RLF RMI2 RNF115 RNF126 RNF13 RNF169 RNF207 RNGTT ROR1 RP1 RPAP2 RSPH3 RSRC1 RTEL1 RTL10 RUFY2 S100PBP S1PR5 SAMD9 SAMD9L SARDH SART1 SASH1 SCARA3 SCML1 SCN7A SCRG1 SDSL SECTM1 SELENON SEMA4A SERINC2 SERPINB6 SERPIND1 SESN3 SESTD1 SFN SFT2D3 SFXN5 SGTB SH3BP4 SH3BP5 SH3GL3 SH3PXD2B SH3RF3 SHARPIN SHISA4 SHROOM1 SIPA1L1 SIPA1L3 SIRT6 SIX4 SKI SKP2 SLC10A6 SLC12A8 SLC15A4 SLC17A5 SLC18B1 SLC1A3 SLC20A1 SLC22A14 SLC22A5 SLC25A25 SLC27A2 SLC2A14 SLC2A6 SLC30A1 SLC30A4 SLC31A2 SLC35D1 SLC35D2 SLC39A8 SLC44A2 SLC7A6 SLC9D1 SLF1 SLFNL1 SLMAP SMIM29 SMIM7 SMURF1 SMURF2 SNAP29 SNAPC4 SND1 SNRK SNX11 SNX13 SOCS3 SP140L SPACA6 SPATA20 SPC25 SPEG SPG11 SPHK1 SPOPL SPRED2 SRGAP2 SRL SRSF10 SRSF4 SS18 SSC5D SSH1 ST3GAL3 STAG1 STAMBP STEAP3 STK10 STK38 STK39 STRBP STX16 STX1A STXBP2 SUN3 SUSD6 SYCE2 SYN1 SYN3 SYNC SYNE2 SYNGR4 SYT17 TAB1 TANGO6 TAOK3 TARBP1 TBC1D12 TBC1D13 TBC1D22A TBC1D22B TBC1D2B TBC1D31 TBC1D4 TBCD TCEA3 TCF20 TCF7L1 TCF7L2 TCHP TCIRG1 TCOF1 TDRKH TECPR2 TES TESK2 TEX2 TFDP2 TFRC TGFB1 TGFBR3L THSD4 THUMPD3 TLE2 TM9SF1 TMCC1 TMEM116 TMEM120B TMEM131 TMEM151A TMEM165 TMEM179B TMEM185B TMEM200A TMEM201 TMEM245 TMEM40 TMEM51 TMEM67 TMEM79 TMEM98 TMPRSS7 TMUB2 TNFRSF9 TNS3 TOGARAM1 TPK1 TRA2A TRAF3IP2 TRAM2 TRANK1 TRAPPC14 TRAPPC8 TRERF1 TRIM58 TRIOBP TRIP4 TRIT1 TRMU TRPC1 TSC22D1 TSC22D2 TSEN2 TSPAN33 TSPAN9 TSSK6 TTC6 TTC7A TTI1 TTLL11 TTLL13 TTPAL TTYH3 TUBA1B TUBA4B TUBB6 TWIST2 UACA UBAC2 UBE2J2 UBE4B UBR2 UBR4 UBTD2 UCK2 UGGT1 UNC13D UNC45A UPP1 USE1 USP15 USP24 USP33 USP48 USP54 USP8 UST UTRN VAC14 VAV2 VEGFC VGLL3 VMP1 VOPP1 VPS13D VWCE VWF WDR25 WDR27 WDR43 WDR62 WDR90 WFDC13 WHAMM WHRN WIF1 WIPI2 WNT10A WNT5B WNT9B WSB1 WWC2 XDH XPNPEP3 YAE1 YKT6 ZBTB21 ZBTB35 ZBTB38 ZBTB4 ZBTB47 ZC3H14 ZCCHC8 ZDHHC13 ZDHHC23 ZEB1 ZEB2 ZFR ZFYVE16 ZFYVE26 ZFYVE27 ZGPAT ZHX3 ZMAT5 ZMYM2 ZNF138 ZNF14 ZNF264 ZNF274 ZNF277 ZNF28 ZNF282 ZNF3 ZNF324 ZNF324B ZNF331 ZNF335 ZNF33B ZNF34 ZNF394 ZNF404 ZNF44 ZNF490 ZNF506 ZNF510 ZNF525 ZNF544 ZNF551 ZNF559 ZNF586 ZNF587B ZNF592 ZNF600 ZNF611 ZNF613 ZNF687 ZNF696 ZNF697 ZNF700 ZNF701 ZNF709 ZNF765 ZNF792 ZNF808 ZNF813 ZNF85 ZNF852 ZSWIM5

Column: 41467_2025_56634_MOESM7_ESM.xlsx-Sheet_1_-_gene_table_for_fig3F-Unnamed_1
Genes (179): ABCB9 ABCC1 ACVR1 AGGF1 AGRN AKAP12 AMPH ANKLE2 AREL1 ARL4C ASAP2 ATL1 ATP8B1 ATXN1 B4GALT5 BAG6 BCAM BCAR3 BCL2L13 BCL6 BTBD7 BUB1B C1S C1orf159 CASKIN2 CAV1 CCNL1 CD47 CDC45 CDH3 CDK13 CDK17 CDK18 CDKN2B CHST11 CLDN4 CLIP2 CLSTN3 CMPK2 CTNS CUEDC1 DAG1 DNAJC4 DOCK10 EFHD2 EFNA1 EGLN3 EHBP1L1 EHMT2 ELF1 ELK3 ERBB2 ERCC5 F3 FOSL1 FRS2 FUT8 GADD45A GBF1 GLS2 GMPR GNG12 HIC1 HP1BP3 IKZF2 IL1B IRAK2 ISG15 ISG20 ITGA5 ITGBL1 ITPR3 KBTBD11 KCNMA1 KDM6B KHDC1 KIF13A KIRREL1 KMT2A LAMB2 LAMB3 LAMC1 LHFPL6 LIF LMTK3 LOXL1 LPAR6 LRRC37A LTBP1 MAOA MAP2K5 MAP3K7CL MAP3K8 MAP3K9 MAPK14 MDM2 MEGF6 MFHAS1 MGLL MICAL2 MLXIP MN1 MOV10 MPZL3 MRPS31 MXRA7 MYBL2 MYO5A NAV2 NCOR2 NDRG1 NDST1 NOTCH3 NSMCE2 NT5E NTF4 NUMB NUP188 OSBP2 OXTR PACS1 PAM PAPPA PBX3 PEX14 PHLDA2 PLAT PLK3 PMM1 POGZ POM121 PPARD PPP1R3C PRDM2 PRKCA PTPRE PTX3 RAD51C RB1 RCOR1 RERE RTL10 RUFY2 SAMD9 SAMD9L SFN SIPA1L1 SKI SLC20A1 SLC2A6 SLC35D1 SLC7A6 SMURF1 SMURF2 SOCS3 SPHK1 STEAP3 STX1A STXBP2 SYN1 TARBP1 TCIRG1 TGFB1 TMEM245 TMEM51 TNFRSF9 TNS3 TOGARAM1 TPK1 TRPC1 TSC22D1 TTYH3 UBTD2 VAC14 VAV2 VEGFC WNT5B ZEB2 ZNF44

Column: 41467_2025_56634_MOESM8_ESM.xlsx-gene_table_NGS5844-Supplementary_Data_6_Gene_targets_lost_in_resistant_cells_upon_FOSL1_knockdown_and_their_corresponding_hallmark_pathway
Genes (936): ABAT ABCA1 ABCA2 ABCA4 ABCA8 ABCB8 ABCC3 ABCC4 ABCD2 ABHD2 ABHD4 ABI1 ABI3BP ABL1 ABR ACACA ACAT2 ACKR3 ACSL4 ACTB ACTL7B ACTN1 ACTN4 ACVR1B ACVR2A ADAM12 ADAM17 ADAM9 ADAMTS1 ADCY9 ADGRA2 ADGRG1 ADGRL2 ADGRL4 ADIPOR2 ADORA2B AFG3L2 AGO2 AHCY AHNAK AHR AK2 AKAP13 AKR1D1 AKT3 ALAD ALCAM ALDH1A1 ALDH1A2 ALDH1L1 ALDH3B1 ALDH6A1 ALDH8A1 ALDOA AMIGO2 AMPH ANGPTL4 ANK1 ANKRD2 ANLN ANP32E ANXA1 ANXA2 ANXA5 AP4B1 APBB2 APOH APP ARFGEF2 ARHGAP10 ARHGAP27 ARHGAP29 ARHGAP5 ARHGEF2 ARHGEF3 ARID5B ARL2BP ARL4A ARRB2 ASB7 ATF1 ATL2 ATOX1 ATP2B4 ATP6V0A1 ATP6V1G1 ATP6V1H ATP8B1 ATXN1 AUTS2 AVL9 AVPR1A AXL B4GALNT2 B4GALT5 BACH1 BAIAP2 BASP1 BCAN BCAR1 BCAR3 BCKDHB BCL10 BCL2A1 BCL2L10 BCL6 BDKRB1 BET1 BHLHE40 BIRC3 BMP1 BMP2 BMP6 BNIP3L BTC CADM1 CALCRL CALD1 CAMK1D CAMK4 CAP1 CAP2 CAPN2 CASP9 CASQ2 CAST CAV2 CAVIN1 CAVIN2 CAVIN3 CBL CBX5 CCL2 CCL20 CCND1 CCND3 CCSER2 CD151 CD34 CD36 CD44 CD47 CD55 CD63 CD82 CD83 CD9 CDC42EP1 CDCA3 CDCP1 CDH1 CDH11 CDH2 CDH3 CDH4 CDH6 CDH8 CDK5RAP2 CDK6 CDK7 CDKAL1 CDKN2B CDKN3 CELSR1 CENPA CEP250 CFLAR CFTR CHST3 CITED2 CLCF1 CLDN16 CLDN4 CLIC3 CLN8 CLU CMKLR1 CNBP CNN2 CNN3 COL12A1 COL15A1 COL16A1 COL17A1 COL4A1 COL4A2 COL5A1 COL6A3 COPB1 COPZ2 COX10 CPE CPT2 CREBBP CRLF2 CRTAM CSF1 CSF2 CSRP1 CSRP2 CTF1 CTH CTNND1 CTPS1 CTSL CTSO CTTN CUL3 CXCL13 CYB5R1 CYP11B2 CYP26A1 CYP26B1 CYTH2 DAAM1 DAD1 DAP DAPK2 DCAF11 DCBLD2 DCTN4 DDAH1 DDAH2 DDB2 DDX10 DDX18 DEK DEPDC1 DEPTOR DGKH DHRS7 DHX15 DIABLO DIAPH3 DKK1 DLC1 DLG1 DNAJC1 DNMBP DOCK10 DOCK2 DOCK9 DPYSL2 DPYSL3 DRAM1 DST DUSP1 DUSP4 DUSP5 DUSP6 DYNC1H1 DYRK1A ECI2 EDIL3 EDN1 EDN2 EED EEF1E1 EFEMP1 EFHC1 EFNA1 EFNA5 EGFR EGLN3 EGR2 EHD1 EIF2AK1 EIF2AK3 EIF4G3 EIF5A ELF3 ELL ELOVL5 EMP1 ENPP2 ENTPD7 EPB41L2 EPCAM EPHA2 ERAP2 ERBB3 ERCC1 ERCC2 ERCC4 ERN1 ERRFI1 ESR1 ESRP2 ETS1 ETS2 ETV1 ETV4 ETV5 EXOC4 EXT1 EZH2 F2RL1 FABP6 FARP1 FASLG FBN2 FBP1 FBXW11 FGD6 FGF18 FGF2 FGGY FHL1 FHL2 FJX1 FKBP1A FLII FLNA FLNB FLNC FLT4 FOSL2 FSCN1 FSHB FST FSTL1 FUT8 FYB1 FYN FZD1 FZD2 G3BP1 GAB2 GADD45A GADD45B GBF1 GFPT1 GFPT2 GGA2 GJA1 GLIPR1 GLIPR2 GLS GMPR GNA14 GNAI1 GNAI2 GNG12 GNGT2 GOT1 GOT2 GPX1 GRB2 GRHPR GRM8 GSDME GSG1 GYPC HCCS HDAC9 HDGF HERC3 HES1 HGF HK2 HLA-A HLA-DRB1 HLA-G HMGCR HMGCS1 HMMR HMOX2 HNRNPA3 HOPX HRH1 HSPA13 HSPA2 HTR1B HTR1D HTR7 ID1 IDH2 IER2 IER3 IFIT2 IFNAR2 IGF1 IGF1R IGFBP1 IGFBP3 IGFBP6 IKBKB IL12A IL15 IL18 IL1R1 IL4 IL6 IL7 INHBA INPP4B IPCEF1 IRAK2 IRF1 IRF8 ISCA1 ISG20 ISL1 ITGA3 ITGA6 ITGAV ITGB1 ITGB2 ITGB5 ITGBL1 ITIH5 ITSN1 JAK1 JAK2 JAM3 JUN JUP KALRN KAT2B KCNH1 KCNMA1 KCNN4 KDM3A KDM4B KDM6B KHSRP KIF3C KIFC3 KLF10 KLF4 KLF5 KLF6 KRT15 KRT18 KRT19 KRT8 LAMA3 LAMA4 LAMC1 LAMC2 LARGE1 LAT2 LATS2 LAYN LDLR LEPR LFNG LGALS3 LGALS3BP LHX2 LIF LIFR LIMA1 LIPA LITAF LLGL1 LLGL2 LMNA LOXL1 LOXL2 LSM4 LSR LTBP1 LTBP2 LY6E LY86 LYSMD2 MAF MAGI2 MAL2 MALL MAML2 MAP1B MAP2K3 MAP3K7 MAP4K3 MAP6 MAP7 MAPK10 MAPK13 MAPK8 MAPKAP1 MAPRE1 MARCO MARK2 MAST4 MATN2 MB MBOAT2 MBP MCCC2 MDGA1 MDH1 MDH2 MED13L MED24 MEIS2 MGAT1 MGLL MID1 MLH1 MLPH MMP10 MMP16 MNAT1 MOCS2 MPPED2 MRAS MRPL15 MRPL34 MRPS30 MT2A MTHFD1 MTHFD2L MTHFR MTMR10 MTRR MVP MXD1 MYBL1 MYC MYH8 MYH9 MYL11 MYL12B MYO1E MYO9B MYOF NABP1 NAMPT NAP1L1 NAT1 NAV2 NBN NCAM1 NCK2 NCOA3 NCOA7 NCOR2 NDRG1 NDST1 NDUFV2 NECTIN2 NEDD4 NEDD4L NEDD9 NEGR1 NEXN NF2 NFAT5 NFE2L1 NFIB NFIL3 NFKBIA NFYA NGF NID2 NMT1 NNMT NOCT NOG NOLC1 NQO2 NR3C1 NR4A1 NRIP1 NRP1 NT5C NT5E NTNG1 NTRK3 NUDT12 NUDT15 NUFIP1 NUMA1 NUMB ODC1 OGDH OLFML3 ONECUT1 OSBP2 OSMR P2RX4 P2RX7 PABPC1 PACRG PALLD PAPSS2 PARVA PAX3 PAX4 PC PCBD1 PCDH1 PCLO PDCD1LG2 PDE4B PDGFB PDGFC PDGFRB PDHA2 PDK4 PDLIM1 PDLIM4 PDLIM5 PDLIM7 PDP1 PDZK1 PDZK1IP1 PECAM1 PFKFB3 PFKP PFN2 PGM1 PGM2 PGM3 PGS1 PHEX PHKG2 PHLDA1 PHLDA3 PHLDB1 PICALM PIK3CD PIK3CG PIM1 PINK1 PKM PLAC1 PLAC8 PLAT PLAU PLAUR PLCB4 PLEC PLEK2 PLEKHG2 PLK2 PLOD2 PLPP3 PMEPA1 PODXL POLD1 POSTN PPARD PPARG PPARGC1A PPFIA4 PPIF PPM1B PPP1R15B PPP1R3C PPP2CB PPP2R2C PPT1 PRCP PRDM1 PRDX3 PRELID3B PREP PREX1 PRIM2 PRKCE PRKCH PRMT5 PRNP PRPS1 PRSS2 PRSS23 PRSS36 PSAT1 PSEN1 PSMA3 PSMD1 PSMD3 PSMD7 PSMG1 PTBP2 PTCD2 PTCD3 PTEN PTGER2 PTGER4 PTGIS PTH1R PTHLH PTK2 PTK2B PTPA PTPN1 PTPN14 PTPRG PTPRJ PTS PXN PYGL QSOX1 RAB17 RAB31 RAD23B RALB RALGDS RANBP9 RAP1GAP RAP1GDS1 RAP2B RAPGEF3 RAPGEF6 RARA RASAL2 RBBP8 RBPJ RBPMS REV3L RGS4 RHCG RHOB RHOBTB3 RHOF RHOT1 RIPK1 RIPK2 RND3 RNF19A RORA RPA2 RPA3 RPS3 RPTOR RRAD RRAS RRM2B RRP12 RTN3 RTP4 RUNX1 S100A10 S100A11 SAMD9 SATB1 SCG2 SCGB1A1 SCHIP1 SCN9A SCNN1A SDC3 SDC4 SEC14L1 SECTM1 SELENOP SEMA3C SERPINB6 SERPINE1 SERPINE2 SERPINH1 SERTAD1 SGMS2 SH3BP5 SHC1 SKAP2 SKP2 SLA SLC12A2 SLC12A3 SLC16A1 SLC16A7 SLC19A2 SLC1A2 SLC1A5 SLC22A5 SLC25A13 SLC25A37 SLC27A2 SLC38A1 SLC38A2 SLC7A5 SLCO2A1 SLIT3 SMAD3 SMAD6 SMC2 SMOX SMS SMURF2 SNAPC5 SNTB1 SNX9 SOCS3 SOCS5 SOD2 SORBS1 SORBS2 SORBS3 SOWAHC SOX9 SP1 SPARC SPC24 SPOCK1 SPOCK2 SPOP SPP1 SPRED2 SPRY2 SPTAN1 SPTB SQLE SQOR SRF SRGN SRI SRP9 SRSF3 SRSF7 SSH2 SSPN ST3GAL6 STAM STAM2 STAT3 STAT4 STC1 STK39 STRN STX3 STX5 STX7 SUCLG1 SUCLG2 SULT2B1 SVIL SYBU SYNE1 SYNJ2 SYNPO SYTL2 TACC3 TANK TBC1D30 TCAP TCF7L1 TCF7L2 TENM2 TES TFAP2C TFDP2 TG TGFB2 TGFBI TGFBR2 TGFBR3 TGM2 THBS2 THRB THSD4 THY1 TIAM1 TIMP2 TJP1 TK2 TLE1 TLE3 TLE4 TMEM158 TMEM9B TNC TNFAIP8 TNFRSF11B TNFRSF12A TNFRSF1A TNFRSF21 TNFSF11 TNNC1 TNNI3 TNNT2 TNRC6B TOMM40 TOP1 TOR1AIP2 TP53INP2 TP63 TPD52L1 TPM1 TRAF4 TRAFD1 TRIB1 TRIB2 TRIM25 TRIM5 TRIO TRIP13 TSKU TSPAN13 TSPAN8 TUBA4A TXNRD1 TXNRD2 UAP1 UBE2E1 UBE2S UCK2 UPB1 UPP1 VAMP7 VASP VAV2 VAV3 VCL VDAC2 VLDLR VWF WDR1 WEE1 WFS1 WLS WNT5B WSB1 WWC1 WWTR1 XDH XPO1 XPO7 XPOT YIF1A YTHDC1 YWHAE YWHAG YWHAQ ZBTB10 ZFP36 ZFP36L1 ZFPM2 ZMAT3 ZMIZ1 ZNF365 ZNRF4
